Paper: PMC11852752
Gene lists read by software from the paper's tables and supplementary files (Rummagene). Names were converted to human gene symbols, whatever the organism studied; row order is not kept.

Column: biomedicines-13-00294.nxml-Table_2-Unnamed_0
Genes (8): CD14 CD36 CD63 LDLR LIPC LRP8 SREBF1 SREBF2
